Paper: PMC13596822 (part 3 of 3)
Gene lists read by software from the paper's tables and supplementary files (Rummagene). Names were converted to human gene symbols, whatever the organism studied; row order is not kept.

Column: pcbi.1014665.s007.xlsx-TableS7-Unnamed_1
Genes (2443): A1CF, A2M, A4GALT, AAK1, AARS1, AASS, ABCA4, ABCB11, ABCB6, ABCB7, ABCC1, ABCC11, ABCC2, ABCC3, ABCC6, ABCC8, ABCD1, ABCG2, ABHD14B, ABHD2, ABL1, ABL2, ABO, ACAA2, ACACA, ACADL, ACADVL, ACAN, ACCS, ACE, ACE2, ACHE, ACKR1, ACKR5, ACLY, ACO1, ACP2, ACP3, ACP5, ACR, ACSBG2, ACSM3, ACSM5, ACSS2, ACSS3, ACTA1, ACTB, ACTG2, ACTL6B, ACTN4, ACVR1B, ACVR2B, ADA, ADAM17, ADAMDEC1, ADAMTS13, ADAMTS7, ADARB1, ADCK1, ADCY10, ADCY5, ADGRE1, ADGRE2, ADGRF1, ADGRF5, ADGRG6, ADIPOQ, ADIPOR1, ADM, ADORA2A, ADORA2B, ADRA1A, ADRA1B, ADRA1D, ADRB1, ADRB3, ADSL, ADTRP, AFAP1L2, AFM, AFP, AGA, AGAP3, AGER, AGO2, AGPAT3, AGR2, AGRN, AGT, AGTR1, AGTR2, AGXT, AGXT2, AHNAK, AHNAK2, AHR, AHSA1, AHSP, AIF1, AIM2, AIMP2, AIP, AKAP4, AKNA, AKT1, ALAS2, ALB, ALCAM, ALDH1A1, ALDH3B1, ALDH5A1, ALDH7A1, ALK, ALOX12, ALOX5, ALPP, AMBP, AMN, AMOT, AMOTL1, AMPH, AMY2A, ANGPT1, ANGPT2, ANKRD22, ANLN, ANO9, ANOS1, ANPEP, ANXA1, ANXA2, ANXA3, ANXA5, AOAH, AOC1, AOPEP, AP1G2, AP3B1, APC, APCS, APEH, APLN, APOA1, APOB, APOBEC3F, APOBEC3G, APOC1, APOC3, APOD, APOE, APOH, APOL1, APP, APRT, AQP1, AQP2, AQP3, AQP4, AQP6, AQP9, AR, ARAF, ARG1, ARHGAP15, ARHGAP30, ARHGAP9, ARHGEF2, ARHGEF5, ARHGEF6, ARID2, ARMH1, ARNT, ARPP21, ARSA, ARSB, ARSF, ARSH, ART4, ARTN, ASAH1, ASAP1, ASAP2, ASIC5, ASIP, ASL, ASPA, ASPG, ASPM, ASRGL1, ASS1, ATAD3A, ATF4, ATF7, ATF7IP, ATG16L1, ATG5, ATM, ATN1, ATP10A, ATP12A, ATP4A, ATP5MK, ATP6AP2, ATP6V0A4, ATP6V0D2, ATP6V1B1, ATP6V1C2, ATP7B, ATP9B, ATRNL1, ATRX, ATXN7L3, AURKB, AVP, AVPR1A, AVPR2, AXIN1, AXIN2, AZGP1, AZU1, B2M, B3GALNT1, B3GAT1, B4GALNT4, BACE2, BAD, BAG5, BAG6, BANF1, BAX, BBLN, BBS7, BBS9, BCAR1, BCHE, BCL2, BCL2A1, BCL2L1, BCL9, BCOR, BCR, BDNF, BECN1, BET1L, BGN, BICRA, BIK, BIN2, BIRC3, BIRC5, BLM, BLMH, BLOC1S3, BLOC1S6, BMP1, BMP2, BMP7, BMPER, BPI, BRD2, BRMS1L, BSG, BST2, BTBD8, BTG3, BTK, BTN3A2, C14orf93, C19orf67, C1QA, C1QB, C1QBP, C1QC, C1QTNF4, C1R, C1S, C1orf162, C2, C2CD3, C3, C3AR1, C3orf22, C4A, C4B, C5, C5AR1, C5AR2, C6orf15, C8orf33, C8orf34, CA1, CA2, CA9, CACNA1C, CACNA1E, CAD, CALB2, CALCA, CALD1, CALML3, CAMK2A, CAMK2B, CAMK2G, CAMKK1, CAMP, CAPG, CARD16, CARS2, CASP1, CASP3, CASP4, CASP8, CASP9, CASZ1, CAT, CAV1, CBLIF, CBX5, CCDC6, CCDC69, CCK, CCL1, CCL11, CCL13, CCL14, CCL18, CCL19, CCL2, CCL20, CCL25, CCL26, CCL27, CCL3, CCL4, CCL4L2, CCL5, CCL7, CCL8, CCN6, CCND1, CCNL2, CCP110, CCR10, CCR2, CCR5, CCR6, CCR7, CCR9, CCRL2, CCS, CD14, CD163, CD177, CD19, CD1A, CD1B, CD1C, CD2, CD200, CD200R1, CD209, CD226, CD248, CD27, CD274, CD28, CD300A, CD34, CD36, CD38, CD3D, CD3E, CD4, CD40, CD40LG, CD44, CD46, CD48, CD5, CD52, CD53, CD55, CD59, CD6, CD68, CD69, CD70, CD74, CD79A, CD79B, CD80, CD86, CD8A, CD8B, CD9, CDC14A, CDC50B, CDCP1, CDH1, CDH5, CDK1, CDK2, CDK4, CDK5, CDK5R2, CDK7, CDK9, CDKN1A, CDKN1B, CDKN1C, CDKN2A, CDKN3, CEACAM3, CEACAM5, CEACAM6, CEACAM7, CEBPA, CEBPB, CEBPD, CENPW, CFAP107, CFAP126, CFD, CFH, CFP, CFTR, CGA, CGB3, CGB5, CGB8, CHAD, CHAT, CHD7, CHDH, CHGB, CHI3L1, CHKA, CHKB, CHN2, CHP1, CHRNA4, CHRNE, CHUK, CIB1, CIDEA, CIITA, CILK1, CIMAP1B, CITED2, CKAP4, CKS2, CLDN1, CLDN10, CLDN2, CLDN4, CLDN5, CLDN7, CLDN8, CLEC10A, CLEC12A, CLEC2B, CLEC4E, CLEC5A, CLK1, CLN3, CLNK, CLPP, CLPTM1L, CLTRN, CLYBL, CMA1, CMIP, CMKLR2, CMPK1, CNBP, CNP, CNTROB, COA4, COG5, COIL, COL10A1, COL11A2, COL18A1, COL1A1, COL4A1, COL4A3, COL4A4, COL4A5, COLEC11, COP1, COPA, COPZ1, CORO1A, CORT, COTL1, COX15, COX4I1, COX5A, COX8A, CP, CPAP, CPD, CPNE7, CPO, CPOX, CPS1, CPSF4, CPT2, CPZ, CR1, CR2, CRB3, CREB1, CREB3L1, CRHR1, CRIPTO, CRISP2, CRISPLD2, CRK, CRP, CRPPA, CRTAM, CS, CSE1L, CSF1, CSF1R, CSF2, CSF3, CSNK1A1, CSNK1A1L, CSRP3, CST3, CST6, CST7, CSTA, CSTF2T, CTBP1, CTBP2, CTBS, CTCF, CTHRC1, CTLA4, CTNND1, CTRC, CTRL, CTSB, CTSD, CTSG, CTSK, CTSL, CTSS, CTSW, CUBN, CUL3, CUL4A, CUL9, CX3CL1, CX3CR1, CXCL1, CXCL10, CXCL11, CXCL12, CXCL13, CXCL16, CXCL2, CXCL3, CXCL5, CXCL6, CXCL8, CXCL9, CXCR1, CXCR2, CXCR3, CXCR4, CXCR6, CYB561D1, CYB5A, CYBB, CYCS, CYGB, CYLD, CYP19A1, CYP27A1, CYP27B1, CYP2B6, CYP2D6, CYP3A4, CYP4F2, CYP4F3, CYS1, CYSLTR1, CYTH4, CYTIP, DAO, DAPL1, DAXX, DBI, DBR1, DBT, DCHS1, DCPS, DCTN2, DCTN4, DCTN6, DDC, DDIT3, DDX19A, DDX21, DDX39A, DDX41, DDX46, DEF6, DEFA1, DEFA1B, DEFA3, DEFA4, DEFA5, DEFB1, DEFB103A, DEFB103B, DEFB104A, DEFB104B, DEFB114, DEFB4A, DEFB4B, DEGS1, DENND4B, DEPP1, DES, DEXI, DGKA, DGKZ, DHFR, DHPS, DHRS13, DHX16, DIPK1B, DKK3, DLAT, DLG3, DLG4, DLL1, DLX2, DMBT1, DMD, DMP1, DMRT2, DMWD, DNAAF4, DNAH1, DNAH8, DNAJC6, DNASE1, DNMT1, DNPEP, DOCK3, DPEP1, DPP4, DPP7, DPT, DPY19L4, DPYD, DPYS, DRD2, DSG2, DSP, DSPP, DST, DUSP3, DUSP4, DYRK3, EAF1, EBF3, EBI3, EBNA1BP2, EBP, EDARADD, EDEM3, EDN1, EDNRA, EDNRB, EEF1A1, EFEMP1, EFHC2, EFNA5, EFS, EGF, EGFR, EGR1, EHMT1, EIF2A, EIF2AK2, EIF2AK3, EIF4EBP1, EIF4G1, EIF6, ELANE, ELF4, ELF5, ELK3, ELN, ELP1, EMB, EMD, EMP3, EMX1, EN2, ENAM, ENG, ENO1, ENO2, ENO4, ENOPH1, ENPEP, EOMES, EPB42, EPCAM, EPHA2, EPHA6, EPHB1, EPHB2, EPO, EPPK1, ERAL1, ERAS, ERBB2, EREG, ERMAP, ERV3-1, ERVFRD-1, ERVW-1, ESM1, ESR1, ESR2, ETFA, ETV5, EVI2A, EVI2B, EVI5, EVPL, EXO1, EXT1, EZH2, F10, F11, F2, F5, F7, F8, F9, FAAP20, FABP1, FABP2, FABP4, FABP6, FADD, FADS2, FAH, FAM161A, FAM221A, FAM234B, FANCA, FANCB, FAP, FARP1, FARP2, FAS, FASLG, FBL, FBN3, FBP1, FBRSL1, FBXL17, FCER1G, FCGR1A, FCGR2A, FCGR2B, FCGR3A, FCGR3B, FCMR, FCRL5, FCRLB, FGD1, FGD5, FGF2, FGF20, FGF23, FGF9, FGFBP1, FGFR3, FGR, FH, FHL2, FIBCD1, FIGN, FIS1, FKBP11, FLG, FLI1, FLNA, FLT1, FLT3LG, FMO5, FMOD, FN1, FNTA, FOLH1, FOLR1, FOLR2, FOS, FOSB, FOXI1, FOXK1, FOXM1, FOXO1, FOXO3, FOXP3, FPR2, FRAT2, FRMD3, FRMD4A, FRY, FRZB, FST, FSTL3, FTL, FTMT, FUBP1, FURIN, FUT1, FUT3, FXN, FYN, G6PC1, G6PD, GAB2, GABPA, GABRA1, GABRA2, GABRA3, GABRA5, GABRG1, GABRG2, GABRG3, GAD1, GAD2, GADD45B, GAL, GALNS, GALT, GAMT, GAN, GAP43, GAPDH, GART, GAS1, GAS6, GAST, GATA3, GATAD2B, GATM, GBP1, GBP2, GBP5, GC, GCG, GCNT2, GDF10, GDF15, GDNF, GFAP, GFUS, GGH, GGT1, GGTLC1, GGTLC3, GH1, GHRL, GJB2, GK, GLI1, GLI2, GLI3, GLOD4, GLP1R, GLS, GLS2, GLTP, GLUL, GLYAT, GMFG, GNA12, GNAO1, GNAZ, GNG7, GNLY, GNRH1, GORASP1, GOT1, GP2, GP5, GPER1, GPI, GPN2, GPR132, GPR135, GPR150, GPR171, GPR183, GPR27, GPR34, GPR45, GPR65, GPSM3, GPT, GPX1, GPX3, GPX4, GRAP2, GRIA2, GRIN1, GRIN2A, GRM1, GRM2, GRN, GRP, GSDMD, GSK3A, GSR, GSS, GSTK1, GSTM1, GSTP1, GTF2A1L, GTF2H1, GTF3A, GUCY1A1, GUCY1B1, GUSB, GYG2, GYPA, GYPB, GYPC, GZMA, GZMB, GZMH, GZMK, H1-3, H2BC21, H3C1, H3C10, H3C11, H3C12, H3C2, H3C3, H3C4, H3C6, H3C7, H3C8, HABP2, HAMP, HAPLN1, HAPLN3, HAS1, HAVCR1, HAVCR2, HBB, HCK, HCLS1, HCST, HDAC5, HDAC6, HDAC9, HDC, HDGF, HEPACAM2, HERPUD1, HES1, HGF, HHAT, HHIP, HIF1A, HIPK2, HIVEP3, HK1, HLA-A, HLA-B, HLA-C, HLA-DMA, HLA-DMB, HLA-DOA, HLA-DPA1, HLA-DPB1, HLA-DQB1, HLA-DRA, HLA-DRB1, HLA-DRB5, HLA-E, HLA-G, HLF, HM13, HMBS, HMG20B, HMGB1, HMGCL, HMGCR, HMGCS2, HMOX1, HMX1, HMX2, HNF1A, HNF1B, HNF4A, HOGA1, HOPX, HOXC9, HOXD13, HOXD9, HP, HPD, HPGDS, HPS4, HPSE, HPSE2, HPX, HR, HRG, HS2ST1, HSBP1, HSD11B1, HSD11B2, HSF1, HSP90AA1, HSP90AB1, HSPA12A, HSPA14, HSPA1A, HSPA1B, HSPA4, HSPA5, HSPA8, HSPB1, HSPD1, HSPE1, HTATIP2, HTR2A, HTR2C, HYAL1, IARS1, IARS2, ICAM1, ICAM2, ICAM3, ICOS, ID2, IDH1, IDH2, IDO1, IDO2, IFI27, IFI27L2, IFI35, IFI44L, IFIH1, IFIT1, IFIT3, IFITM3, IFITM5, IFNA1, IFNA17, IFNA2, IFNB1, IFNG, IFNGR2, IGF1, IGF1R, IGF2BP1, IGF2BP2, IGFBP3, IGFBP6, IGSF6, IKBKB, IKZF1, IL10, IL10RA, IL10RB, IL11, IL12B, IL12RB1, IL13, IL15, IL15RA, IL16, IL17A, IL17B, IL17F, IL17RA, IL18, IL18R1, IL1A, IL1B, IL1R1, IL1R2, IL1RAPL1, IL1RN, IL2, IL21, IL22, IL23A, IL23R, IL24, IL25, IL2RA, IL2RB, IL2RG, IL3, IL31RA, IL32, IL33, IL33R, IL34, IL37, IL4, IL5, IL6, IL6R, IL6ST, IL7, IL7R, IL9, IMMP1L, IMMT, IMPA1, IMPDH1, ING1, ING2, INHA, INHBA, INHBE, INKA1, INO80D, INO80E, INS, INSR, INTU, IPO7, IPO8, IRAK1, IREB2, IRF1, IRF2BPL, IRF3, IRF5, IRF7, IRS1, IRX4, ISG15, ISG20, ISOC2, ISYNA1, ITFG1, ITGA2B, ITGA8, ITGAE, ITGAL, ITGAM, ITGAX, ITGB1, ITGB2, ITGB3, ITIH1, ITIH2, ITIH3, ITIH4, IZUMO4, JAK1, JAK2, JAML, JOSD2, JPH3, JPT1, JUN, JUNB, JUND, KAZN, KBTBD4, KCND3, KCNG1, KCNJ3, KCNK15, KCNK18, KCNK3, KCNMA1, KCNQ3, KCTD16, KCTD7, KDM5C, KDM6A, KDR, KEAP1, KHDRBS1, KIAA2012, KIR3DL1, KISS1R, KIT, KITLG, KLF2, KLF6, KLHL1, KLHL27, KLHL3, KLK1, KLK3, KLK4, KLK8, KLKB1, KLRB1, KLRC1, KLRD1, KLRK1, KMO, KNG1, KRAS, KRR1, KRT1, KRT13, KRT14, KRT15, KRT18, KRT19, KRT20, KRT3, KRT5, KRT8, LACTB, LAG3, LAIR1, LAIR2, LAMB2, LAMB3, LAMC2, LAMP1, LAMP2, LANCL1, LAP3, LAPTM5, LARS1, LARS2, LASP1, LAT, LBP, LBR, LCAT, LCE1D, LCE3E, LCE4A, LCK, LCN1, LCN2, LCP2, LCT, LDB3, LDHA, LDHC, LEP, LEPR, LETM1, LGALS13, LGALS3, LIAS, LIAT1, LIF, LILRB1, LILRB2, LILRB3, LIMD2, LIN7C, LIN9, LIPC, LIPE, LMBR1, LMLN, LMOD1, LNPK, LOC107983987, LONP1, LPA, LPIN1, LPO, LRIG2, LRIT1, LRP2, LRP6, LRRC2, LRRC25, LRRC45, LSM7, LSP1, LST1, LTA, LTA4H, LTB, LTBP4, LTF, LXN, LY6D, LY86, LY96, LYN, LYZ, MAFF, MAFK, MAG, MALT1, MAP1LC3A, MAP2K1, MAP2K3, MAP2K7, MAP3K1, MAP3K14, MAP3K20, MAP3K5, MAP3K7, MAP4K1, MAP4K4, MAP9, MAPK1, MAPK11, MAPK14, MAPK3, MAPK7, MAPK8, MAPK9, MAPT, MARCHF9, MARCKSL1, MARCO, MARK2, MAS1L, MB, MBL2, MBNL2, MBP, MCEMP1, MCF2L, MCL1, MCM9, MCOLN2, MCUB, MDK, ME2, MECP2, MECR, MED1, MED4, MEFV, MERTK, METAP2, METTL9, MEX3D, MFAP1, MFSD11, MFSD6, MGAM, MGP, MIA3, MICU3, MID1IP1, MIDN, MIF, MINDY4, MKI67, MKNK2, MLIP, MLPH, MLXIPL, MLYCD, MME, MMP1, MMP10, MMP12, MMP13, MMP2, MMP3, MMP7, MMP8, MMP9, MMRN2, MOBP, MOG, MOK, MORN4, MPG, MPL, MPO, MPPED2, MPRIP, MR1, MRC1, MRGPRF, MRO, MRPL54, MRPS30, MS4A1, MS4A15, MS4A4A, MS4A6A, MS4A7, MSI1, MSI2, MSL2, MSR1, MSRB2, MT-CO1, MT-CO2, MT-CYB, MT2A, MTHFD1L, MTHFD2, MTOR, MTPAP, MTRR, MTTP, MUC1, MUC5AC, MUC5B, MUC7, MX1, MYBPC3, MYC, MYD88, MYH7, MYH9, MYL9, MYLK, MYO1C, MYOG, MYPOP, N4BP2, N4BP2L2, NACA, NAGLU, NAGS, NAIF1, NAIP, NALCN, NAMPT, NAP1L1, NAP1L2, NAT10, NAT2, NATD1, NAV1, NAXE, NBAS, NCAM1, NCAPG2, NCF2, NCF4, NCK2, NCOA4, NCR1, NCR3, NDC80, NDE1, NDOR1, NDUFA11, NDUFA13, NDUFS6, NECTIN1, NECTIN2, NEDD4L, NELFE, NELL2, NEU1, NEU3, NEURL1, NEUROD1, NF1, NFASC, NFATC4, NFE2L2, NFIC, NFKB1, NFKBIA, NFKBIB, NFX1, NGB, NGF, NHSL1, NICOL1, NKAIN4, NKD2, NKG7, NKRF, NKX2-1, NLGN4X, NLN, NLRC3, NLRC4, NLRC5, NLRP1, NLRP3, NLRX1, NME2, NNMT, NNT, NOD1, NOD2, NONO, NOP53, NOS1, NOS2, NOS3, NOSIP, NOTCH1, NOTCH3, NOTCH4, NOX1, NOX4, NPDC1, NPEPPS, NPHP3, NPHS1, NPHS2, NPIPB8, NPL, NPPA, NPPB, NPR2, NPS, NPSR1, NPY, NR1H3, NR1I2, NR2C2, NR3C1, NR3C2, NR4A1, NR5A2, NRP1, NRSN1, NSG1, NSMCE4A, NT5C, NT5E, NTAN1, NUCKS1, NUDT1, NUDT11, NUDT14, NUMA1, NUMB, NUP210, NUP62, NUP98, NUPR1, NUSAP1, NXF3, OAS3, OCA2, OCIAD2, OCLN, OGA, OGG1, OMP, OPRPN, OPTN, OR10A5, OR5L2, OR5V1, OR9G1, ORC6, ORM1, ORMDL3, OSM, OTC, OTUD6A, OTUD7A, OXA1L, OXT, P2RX5, P2RX7, P2RY2, P3H3, PACC1, PADI2, PADI4, PAFAH2, PAG1, PAGE4, PAGR1, PAH, PAICS, PAK2, PAK4, PALMD, PAM, PANK1, PANX1, PAPOLA, PAPOLG, PAPPA, PAPSS1, PAPSS2, PAQR7, PARD3, PARD6B, PARD6G, PARP1, PARP10, PARVG, PAX8, PBK, PCDH1, PCDH8, PCDHB13, PCDHB16, PCDHB3, PCLAF, PCNA, PCP4, PCSK7, PCSK9, PCYT1A, PCYT1B, PCYT2, PDAP1, PDC, PDCD1, PDCD6IP, PDE12, PDE1B, PDE4A, PDE4B, PDE4C, PDE4D, PDE6B, PDE7A, PDE7B, PDE8A, PDE8B, PDGFA, PDGFD, PDIA6, PDILT, PDK1, PDK2, PDLIM3, PDP1, PDYN, PEBP1, PECAM1, PENK, PEPD, PEX7, PF4, PFKFB3, PFKM, PGAP1, PGF, PGP, PGPEP1, PGR, PHB2, PHGDH, PHLPP1, PHYH, PIANP, PIAS4, PICALM, PIEZO1, PIF1, PIGA, PIGW, PIK3C2A, PIK3CA, PIK3CB, PIK3CD, PIK3CG, PIK3R1, PIK3R5, PIM1, PIP, PIP5K1C, PITX1, PKD1, PKD2, PKDCC, PKM, PLA2G15, PLA2G1B, PLA2G4A, PLA2G6, PLA2G7, PLAAT4, PLAC8, PLAG1, PLAT, PLAU, PLAUR, PLB1, PLCL1, PLEK, PLEKHB1, PLEKHM3, PLEKHO1, PLG, PLN, PLOD1, PLP1, PLPPR1, PLTP, PLXNA2, PLXNA3, PLXNA4, PLXNB2, PMEL, PML, PMM2, PMPCA, PNP, PNPLA4, PODN, POLDIP2, POLG, POLI, POLR2I, POMC, POMT1, POMZP3, PON1, POU1F1, POU5F1, POU5F1B, POU6F1, PPA1, PPARA, PPARG, PPARGC1A, PPBP, PPEF1, PPHLN1, PPIB, PPIG, PPP1R16A, PPP1R9A, PPP2R3A, PPP3CA, PPRC1, PPY, PRAP1, PRB3, PRDM10, PRDM15, PRDM16, PRDX4, PREP, PREX2, PRF1, PRH1, PRH2, PRKAA1, PRKAA2, PRKAB1, PRKAG2, PRKCA, PRKCB, PRKCD, PRKCG, PRKG1, PRKRIP1, PRL, PRM1, PROCR, PROS1, PRR15, PRR36, PRRC1, PRRT2, PRSS55, PRTN3, PSAP, PSAT1, PSCA, PSG2, PSIP1, PSMA6, PSMB5, PSMB7, PSMB8, PSMB9, PSMD2, PSMD7, PSMD9, PSRC1, PSTPIP1, PTAFR, PTCRA, PTEN, PTGDS, PTGS1, PTGS2, PTH, PTHLH, PTK2, PTMA, PTPN11, PTPN2, PTPN20, PTPN4, PTPRC, PTPRN, PTRH2, PTTG1, PTX3, PURA, PURB, PXN, PYCARD, QTRT1, RAB14, RAB27B, RAB35, RABEPK, RAC1, RAC2, RAD51, RAF1, RAG1, RAI1, RALBP1, RARA, RARRES1, RASGRP2, RASSF5, RB1, RBBP6, RBBP8, RBFOX3, RBM45, RBM8A, RBP4, RCCD1, RECQL4, REEP6, REG1A, REG3A, REG3G, REL, RELA, REN, RENBP, RERE, RET, RETN, RFC1, RGMA, RGN, RGS1, RGS19, RGS2, RGS9, RHBDL1, RHCE, RHD, RHO, RHOA, RHOB, RIGI, RIPK1, RIPK2, RIPK3, RIT1, RNASE1, RNASE2, RNASE3, RNASE4, RNASE6, RNASE7, RNASEL, RNASET2, RNF113B, RNF130, RNF144A, RNF149, RNF19A, RNF228, RNH1, RNPC3, ROBO3, ROBO4, ROPN1L, RP9, RPE65, RPGR, RPH3AL, RPL17, RPL17-C18orf32, RPL29, RPLP1, RPS29, RPS6KA2, RPS6KB1, RPSA, RTL1, RTN1, RTP4, RUBCNL, RUNX3, RUSC1, RUSC2, RXRA, RXRG, RYR2, S100A1, S100A10, S100A12, S100A4, S100A6, S100A7, S100A7A, S100A8, S100A9, S100B, SAA1, SAA2, SAC3D1, SALL3, SAMSN1, SAR1B, SARDH, SAT1, SAT2, SC5D, SCAI, SCD, SCGB1A1, SCML2, SCN10A, SCN11A, SCN1A, SCN2A, SCN3A, SCN4A, SCN5A, SCN7A, SCN8A, SCN9A, SCNN1G, SCO2, SCT, SCYL1, SDC1, SDC2, SDCBP2, SDF2L1, SDHA, SDHB, SDHD, SDK1, SDS, SEC11A, SEC14L2, SECTM1, SELE, SELENOM, SELL, SELP, SELPLG, SEMA4D, SEMA6D, SEMG1, SEPSECS, SERINC5, SERPINA1, SERPINA2, SERPINA3, SERPINA4, SERPINA7, SERPINB2, SERPINC1, SERPINE1, SERPINF2, SERPINI2, SETBP1, SETD2, SETD5, SETD7, SF3A2, SFTPA1, SFTPA2, SFTPD, SGCA, SGCB, SGCG, SGK2, SGSM2, SH2D1A, SH3GLB1, SHCBP1, SHH, SHROOM4, SI, SIAH1, SIGIRR, SIGLEC1, SIGLEC14, SIL1, SIM1, SIPA1, SIRPA, SIRPG, SIRT1, SIRT2, SIRT5, SIT1, SIX3, SLA, SLA2, SLAMF7, SLAMF8, SLC10A1, SLC12A1, SLC12A2, SLC12A7, SLC14A2, SLC16A10, SLC17A1, SLC17A5, SLC17A6, SLC1A1, SLC1A3, SLC20A1, SLC22A11, SLC22A17, SLC22A3, SLC22A6, SLC22A8, SLC24A3, SLC25A13, SLC25A3, SLC25A4, SLC25A46, SLC25A6, SLC26A1, SLC26A3, SLC26A4, SLC26A7, SLC26A8, SLC27A4, SLC2A10, SLC2A2, SLC33A1, SLC34A2, SLC35A2, SLC35E4, SLC35F6, SLC38A3, SLC38A4, SLC38A7, SLC3A1, SLC4A1, SLC4A8, SLC50A1, SLC5A1, SLC5A2, SLC5A3, SLC6A2, SLC7A11, SLC7A9, SLC8A1, SLCO1B1, SLCO6A1, SLIT2, SLIT3, SLPI, SMAD2, SMAD3, SMAP1, SMN1, SMOX, SMPD1, SMURF1, SNCA, SNCB, SNCG, SNX20, SOAT1, SOCS1, SOCS3, SOCS6, SOD1, SOD2, SOD3, SON, SORD, SOX17, SOX7, SP100, SPARC, SPAST, SPATA2, SPATA20, SPESP1, SPIN4, SPINK1, SPINK2, SPN, SPON1, SPON2, SPP1, SPR, SPRED1, SPRR1B, SPSB4, SPTB, SPTBN1, SPTBN2, SPTBN4, SPZ1, SQSTM1, SRC, SREBF1, SREBF2, SRGN, SRPK3, SRPX, SRPX2, SSB, SSBP2, SST, SSTR2, ST13, ST18, ST8SIA2, ST8SIA4, STAB1, STAB2, STAMBP, STAT1, STAT3, STAT4, STAT5A, STAT6, STIP1, STON1, STON1-GTF2A1L, STRC, STS, STT3B, STX1A, STX2, STX8, STXBP5, SUGP1, SULT1A1, SULT2A1, SYCE1L, SYMPK, SYNM, SYNPO, SYT1, TAAR1, TAC1, TACR1, TAF1C, TAF4, TAF8, TAFAZZIN, TAGLN, TAGLN2, TALDO1, TANC2, TAP1, TARS3, TAS2R38, TAT, TBC1D10C, TBK1, TBP, TBPL1, TBX21, TBX22, TBXAS1, TBXT, TCEAL1, TCN1, TCN2, TCOF1, TDO2, TDRD7, TEAD1, TECR, TENT2, TERT, TESC, TF, TFAM, TFAP2A, TFCP2, TFCP2L1, TFE3, TFF2, TFRC, TGFA, TGFB1, TGFB2, TGFB3, TGM2, TH, THAP9, THBD, THBS1, THEMIS2, THPO, THSD4, THSD7A, THY1, TICAM1, TICAM2, TIMP1, TIMP2, TIPE2, TIRAP, TJAP1, TJP1, TLE1, TLE5, TLR1, TLR2, TLR3, TLR4, TLR5, TLR6, TLR7, TLR8, TLR9, TM7SF2, TMBIM4, TMC8, TMCO1, TMED2, TMED7, TMED7-TICAM2, TMEM144, TMEM171, TMEM174, TMEM184B, TMEM191B, TMEM200C, TMEM230, TMEM250, TMEM26, TMEM273, TMEM37, TMEM54, TMEM63B, TMEM67, TMEM94, TMIGD3, TMPO, TMPRSS11D, TNC, TNF, TNFRSF11A, TNFRSF11B, TNFRSF12A, TNFRSF17, TNFRSF1A, TNFRSF1B, TNFRSF4, TNFRSF6B, TNFRSF8, TNFRSF9, TNFSF10, TNFSF11, TNFSF12, TNFSF13B, TNFSF14, TNFSF8, TNIP3, TNMD, TNNI3, TNNT2, TNR, TNRC18, TNS2, TNS4, TNXB, TOP2A, TP53, TP63, TPI1, TPO, TPPP, TPSG1, TRAF2, TRAF3IP3, TRAF6, TRAK1, TRAM1, TRAPPC9, TREH, TREM1, TRIL, TRIM21, TRIM39, TRIM63, TRIM69, TRIM8, TRPA1, TRPC1, TRPM3, TRPM6, TRPV1, TRPV4, TRRAP, TSC1, TSC2, TSG101, TSHR, TSLP, TSPAN7, TSPO, TST, TTC17, TTR, TUB, TUBB, TUBB6, TUSC2, TYMP, TYMS, TYRO3, TYROBP, TYRP1, UBA52, UBAP2L, UBD, UBE2L6, UBE2O, UBE3A, UBE4A, UBE4B, UBR5, UBXN1, UCN2, UCP1, UGGT1, UGT1A1, UGT1A9, UMOD, UNC5C, UPK1A, UPK1B, UPK2, UPK3A, UPP1, UQCR11, UQCRQ, URGCP, URI1, UROD, USP14, USP20, USP39, UVRAG, VAV1, VCAM1, VCAN, VCF1, VCP, VDAC1, VDR, VEGFA, VHL, VIM, VIP, VIPR1, VMA22, VNN1, VNN2, VOPP1, VPREB1, VPS13B, VPS4A, VPS51, VSIG4, VSX1, VTN, WARS1, WASF1, WASF3, WDR20, WDR26, WDTC1, WEE1, WFDC2, WFDC3, WIF1, WLS, WNK1, WNK2, WNT3A, WT1, WWTR1, XBP1, XCL1, XDH, XK, XPO1, YAP1, YIPF1, YIPF5, YTHDC2, YWHAZ, YY1AP1, ZBTB48, ZBTB7B, ZC3H12A, ZDHHC2, ZGLP1, ZMYM2, ZMYND10, ZNF135, ZNF181, ZNF185, ZNF326, ZNF354C, ZNF384, ZNF410, ZNF467, ZNF469, ZNF668, ZNF677, ZNF683, ZNF721, ZNF746, ZNF836, ZNF843, ZNRD2, ZSCAN12

Column: pcbi.1014665.s007.xlsx-TableS7-Unnamed_2
Genes (1353): AARS1, ABCA3, ABCB1, ABCB7, ABCC2, ABCC6, ABCC8, ABCD1, ABL1, ACADM, ACE, ACE2, ACP3, ACTA1, ACTA2, ACTB, ACTC1, ACTG1, ACTG2, ACTN4, ACVRL1, ADA, ADA2, ADAM17, ADAR, ADCY10, ADIPOQ, ADNP, ADRA1A, ADRA1B, ADRA1D, ADSL, AFP, AGT, AGTR1, AGTR2, AGXT, AHSG, AICDA, AIRE, AK2, AKT1, AKT2, AKT3, ALB, ALDH18A1, ALG12, ALK, ALMS1, ALPL, AMACR, AMBP, AMN, ANXA5, AP3B1, APC, APOA1, APOB, APOBEC3G, APOE, APOL1, APP, APRT, AQP2, AR, ARG1, ARID1A, ARID1B, ARPC1B, ARSA, ARSB, ARX, ASAH1, ASAP1, ASAP2, ASL, ASXL1, ATL1, ATM, ATN1, ATP6AP2, ATP6V0A4, ATP6V1B1, ATP7A, ATP7B, ATR, ATRX, ATXN2, AURKA, AVP, AVPR2, AXIN2, AXL, B2M, BAP1, BAX, BBS1, BBS10, BBS2, BBS4, BBS7, BBS9, BCL10, BCL2, BCL2L1, BCR, BDNF, BECN1, BICC1, BIRC3, BIRC5, BLM, BLNK, BMP2, BMP4, BMP6, BMP7, BMPR1A, BNC2, BRAF, BRCA1, BRCA2, BRD4, BRIP1, BSCL2, BSG, BST2, BTD, BTK, BUB1B, C11orf65, C1QA, C3, C4A, C4B, C5AR1, CA2, CACNA1A, CACNA1C, CALCA, CALR, CAMP, CARD11, CARD9, CARMIL2, CASP1, CASP10, CASP3, CASP8, CASR, CASZ1, CAT, CAV1, CBL, CBS, CC2D2A, CCDC39, CCDC40, CCL11, CCL2, CCL3, CCL4, CCL5, CCN2, CCND1, CCNO, CCR1, CCR2, CCR5, CCR6, CD14, CD163, CD19, CD209, CD247, CD27, CD274, CD28, CD2AP, CD34, CD36, CD3D, CD3G, CD4, CD40, CD40LG, CD44, CD46, CD55, CD59, CD70, CD79A, CD79B, CD80, CD81, CD8A, CD9, CDC42, CDC73, CDH1, CDH5, CDK1, CDK2, CDK4, CDK6, CDKL5, CDKN1A, CDKN1B, CDKN1C, CDKN2A, CDKN2B, CDX2, CEACAM3, CEACAM5, CEACAM6, CELSR3, CENPF, CEP290, CFAP298, CFB, CFD, CFH, CFI, CFP, CFTR, CHAT, CHD7, CHEK2, CHGA, CHI3L1, CHKA, CHKB, CHRM3, CHRNA3, CIITA, CLCA4, CLCN5, CLCN7, CLCNKB, CLDN16, CLDN19, CLEC4M, CLEC7A, CLPB, CLPTM1L, CLTRN, CMPK1, COL1A1, COL3A1, COL4A1, COL4A3, COL4A4, COL4A5, COL5A1, COLEC11, COMT, COQ2, CORO1A, CORT, CP, CPT2, CR1, CR2, CRB2, CREB1, CREBBP, CRKL, CRP, CSF1, CSF1R, CSF2, CSF3, CSF3R, CST3, CSTF2T, CTBP1, CTC1, CTLA4, CTNNA3, CTNNB1, CTPS1, CTSA, CTSB, CTSC, CTSD, CTU2, CUBN, CX3CR1, CXCL1, CXCL10, CXCL12, CXCL8, CXCL9, CXCR1, CXCR2, CXCR3, CXCR4, CXCR6, CYBA, CYBB, CYBC1, CYP17A1, CYP1A1, CYP1A2, CYP24A1, CYP27A1, CYP27B1, CYP2B6, CYP2C19, CYP2D6, CYP2E1, CYP3A4, CYS1, DBH, DBR1, DCHS1, DCLRE1C, DDB1, DDX3X, DEFA5, DEFB1, DEFB4A, DES, DGKE, DHCR7, DHFR, DHX8, DICER1, DKC1, DMD, DNAAF1, DNAAF11, DNAAF2, DNAAF3, DNAAF4, DNAAF5, DNAAF6, DNAH11, DNAH5, DNAH8, DNAI1, DNAI2, DNAJB11, DNAJC21, DNAL1, DNASE1, DNASE1L3, DNM2, DNMT1, DNMT3A, DNMT3B, DOCK2, DOCK8, DPEP1, DPP4, DPYD, DRC1, DRC2, DRC4, DRD2, DSG1, DSP, DSTYK, DYNC2H1, DZIP1L, EBF3, EDN1, EDNRA, EFEMP2, EFHC2, EGF, EGFR, EHMT1, EIF2AK2, EIF2AK3, EIF4G1, ELANE, ELN, ELP1, EMC1, ENG, ENO2, ENO4, EP300, EPAS1, EPCAM, EPG5, EPHX1, EPO, ERBB2, ERBB3, ERBB4, ERCC1, ERCC2, ERCC3, ERCC4, ERCC5, ERCC6, ERVW-1, ESR1, ETFA, ETFDH, ETV4, ETV6, EYA1, EZH2, F2, F3, FA2H, FADD, FAN1, FANCA, FANCB, FANCC, FANCD2, FANCE, FANCF, FANCG, FANCI, FANCL, FANCM, FARP1, FAS, FASLG, FAT4, FBLN5, FBN1, FCGR2A, FCGR2B, FCGR3A, FCGR3B, FGA, FGF10, FGF2, FGF20, FGF23, FGF8, FGFR1, FGFR2, FGFR3, FH, FIGN, FLCN, FLNA, FLNC, FMR1, FN1, FOS, FOXC1, FOXC2, FOXF1, FOXH1, FOXN1, FOXO3, FOXP1, FOXP2, FOXP3, FRAS1, FREM1, FREM2, FUCA1, FURIN, FUS, FYN, G6PC3, G6PD, GAA, GABRA1, GABRA2, GABRA3, GABRA5, GABRG1, GABRG2, GABRG3, GAL, GALC, GALNS, GANAB, GAPDH, GAST, GATA1, GATA2, GATA3, GATA4, GATA6, GBA1, GBP5, GCDH, GCG, GCH1, GCK, GCLC, GDF6, GDNF, GFAP, GFI1, GFRA1, GGT1, GJA1, GJB2, GJC2, GLA, GLB1, GLI1, GLI2, GLI3, GLP1R, GNA11, GNAS, GNE, GNPTAB, GNRH1, GOT1, GPC3, GPHN, GPT, GRB2, GREB1L, GREM1, GRHPR, GRN, GSN, GSTM1, GSTM3, GSTP1, GSTT1, GUCY1B1, GUSB, HAMP, HAND2, HAVCR1, HAVCR2, HAX1, HBA1, HBA2, HBB, HBEGF, HDAC1, HEXB, HFE, HGF, HGSNAT, HIF1A, HIPK2, HLA-A, HLA-B, HLA-C, HLA-DPA1, HLA-DPB1, HLA-DQA1, HLA-DQB1, HLA-DRB1, HLA-E, HLA-G, HMBS, HMGB1, HMOX1, HNF1A, HNF1B, HNF4A, HNRNPA1, HNRNPK, HOGA1, HOXA11, HOXA13, HP, HPRT1, HPSE2, HRAS, HSD17B10, HSD17B4, HSP90AA1, HSPA4, HSPA5, HSPB1, HSPD1, HSPG2, HTR2A, HTR2C, HTT, HYDIN, HYOU1, ICAM1, ICOS, IDH1, IDH2, IDO1, IDS, IDUA, IFIH1, IFNA1, IFNA2, IFNAR1, IFNAR2, IFNB1, IFNG, IFNGR1, IFNGR2, IFNL3, IFT140, IGF1, IGF1R, IGF2, IGF2R, IKBKB, IKBKG, IKZF1, IL10, IL10RA, IL10RB, IL12A, IL12B, IL12RB1, IL13, IL15, IL17A, IL17F, IL17RA, IL17RC, IL18, IL1A, IL1B, IL1R1, IL1RN, IL2, IL21, IL21R, IL22, IL23R, IL2RA, IL2RB, IL2RG, IL3, IL33, IL4, IL4R, IL5, IL6, IL6R, IL6ST, IL7, IL7R, IMPDH1, INF2, ING1, INS, INSR, INVS, IQANK1, IQCB1, IRAK4, IRF1, IRF2BP2, IRF3, IRF4, IRF7, IRF8, IRF9, ISG15, ISL1, ISYNA1, ITCH, ITGA3, ITGA6, ITGA8, ITGAM, ITGAV, ITGB1, ITGB2, ITGB3, ITGB4, ITK, ITPR1, JAG1, JAK1, JAK2, JAK3, JUN, KAT5, KAT6B, KCNJ1, KCNJ11, KCNN4, KCTD16, KDM1A, KDM6A, KDR, KIF1A, KIR3DL1, KIT, KITLG, KLK3, KLRK1, KMT2A, KMT2D, KNG1, KRAS, KRT14, KRT18, KRT19, KRT20, KRT5, KRT7, L1CAM, LACTB, LAMA2, LAMA3, LAMB2, LAMB3, LAMC2, LAMP2, LAT, LCK, LCN2, LDLR, LEFTY2, LEP, LIFR, LIG1, LIG4, LMNA, LMNB1, LMOD1, LMX1B, LPIN2, LRBA, LRIG2, LRP2, LRP4, LRRC56, LTA, LTBP4, LTF, LYST, MAD2L2, MAF, MAGT1, MALT1, MAN2B1, MAP2K1, MAP2K2, MAP3K7, MAPK1, MAPK14, MAPK3, MAPK7, MAPK8, MAPT, MASP2, MAVS, MAX, MBL2, MCL1, MCM4, MDH2, MDM2, MECP2, MED12, MEFV, MEN1, MET, MGMT, MICU3, MIF, MKI67, MKKS, MKS1, MLH1, MLH3, MME, MMP1, MMP13, MMP2, MMP7, MMP8, MMP9, MNX1, MOCOS, MOCS1, MOG, MOGS, MPO, MRE11, MRPS30, MS4A1, MSH2, MSH3, MSH6, MSN, MSR1, MT-CO1, MT-CYB, MT-ND1, MTHFR, MTM1, MTOR, MTPAP, MTR, MUC1, MUC2, MUC5AC, MUTYH, MVK, MX1, MYC, MYD88, MYH11, MYH9, MYLK, MYOCD, NAGA, NAGLU, NAT2, NBN, NCAM1, NCF1, NCF2, NCF4, NECTIN1, NEK8, NELL2, NEU1, NF1, NF2, NFATC1, NFE2L2, NFIA, NFIC, NFKB1, NFKB2, NFKBIA, NGF, NHEJ1, NHP2, NKX2-1, NKX2-5, NLRC3, NLRC4, NLRP1, NLRP3, NME8, NOD2, NOP10, NOS1, NOS2, NOS3, NOTCH1, NOTCH2, NOTCH3, NOTCH4, NPC1, NPC2, NPEPPS, NPHP1, NPHP3, NPHP4, NPHS1, NPHS2, NPM1, NPY, NQO1, NR3C1, NR4A1, NRAS, NRIP1, NSD1, NTHL1, NTRK1, NTRK2, NUMA1, NUP107, NUP214, OAS1, OCLN, OCRL, ODAD1, ODAD2, ODAD4, OFD1, OGG1, OPA3, OPTN, OTC, OTULIN, PALB2, PANK2, PAPOLA, PAPOLG, PARK7, PARN, PARP1, PAX2, PAX5, PAX6, PBX1, PC, PCDH8, PCNA, PDAP1, PDCD1, PDE4A, PDE4B, PDE4C, PDE4D, PDE7A, PDE7B, PDE8A, PDE8B, PDGFB, PDGFRA, PDGFRB, PDHA1, PDILT, PECAM1, PEPD, PEX1, PEX5, PGK1, PGM3, PHOX2B, PIEZO1, PIEZO2, PIGA, PIK3C2A, PIK3CA, PIK3CB, PIK3CD, PIK3CG, PIK3R1, PITX1, PKD1, PKD2, PKHD1, PLA2G6, PLAG1, PLAU, PLCE1, PLCG2, PLEC, PLG, PLP1, PLVAP, PML, PMM2, PMS1, PMS2, PNKP, PNP, PODXL, POLD1, POLE, POLG, POLR3A, POMC, PPARG, PPP1R9A, PPRC1, PQBP1, PRF1, PRKAA1, PRKAA2, PRKAB1, PRKAG2, PRKAR1A, PRKAR1B, PRKCD, PRKCSH, PRKDC, PRKG1, PRKN, PRNP, PROS1, PRPS1, PRTN3, PSAP, PSAT1, PSEN1, PSMA3, PSMB8, PSTPIP1, PTBP1, PTBP2, PTCH1, PTEN, PTF1A, PTGS2, PTH, PTPN11, PTPN22, PTPRC, PTX3, RAB27A, RAC1, RAC2, RAD21, RAD50, RAD51, RAD51C, RAF1, RAG1, RAG2, RAI1, RANBP2, RARB, RASGRP1, RB1, RBCK1, RBFOX2, RBP4, RECQL4, REEP1, REG3A, RELA, RELB, REN, RET, RFWD3, RFX5, RFXANK, RFXAP, RHOA, RIGI, RIPK1, RNASE3, RNASE4, RNASE6, RNASE7, RNASEH2A, RNASEH2B, RNASEH2C, RNF168, RNF31, RNH1, ROBO1, ROBO2, RPGR, RPGRIP1L, RPL11, RPL15, RPL35A, RPL5, RPS10, RPS17, RPS19, RPS20, RPS24, RPS26, RPS7, RPSA, RREB1, RSPH1, RSPH3, RSPH4A, RSPH9, RTEL1, RUBCNL, RUNX1, RYR1, S100A8, S100B, SAA1, SAA2, SACS, SALL1, SAMD9, SAMD9L, SAMHD1, SBDS, SCARB2, SCN10A, SCN11A, SCN1A, SCN2A, SCN3A, SCN4A, SCN5A, SCN7A, SCN8A, SCN9A, SCNN1A, SCNN1B, SCNN1G, SDC1, SDC2, SDCCAG8, SDHA, SDHB, SDHC, SDHD, SEC61A1, SERAC1, SERPINA1, SERPINB2, SERPINC1, SERPINE1, SETBP1, SETD2, SETX, SFPQ, SFTPA1, SFTPB, SFTPC, SFTPD, SGSH, SH2D1A, SHH, SIX1, SIX2, SIX5, SKIC2, SLC11A1, SLC12A1, SLC12A3, SLC13A3, SLC17A5, SLC19A1, SLC22A11, SLC22A12, SLC22A6, SLC22A8, SLC25A15, SLC26A1, SLC2A1, SLC2A9, SLC34A1, SLC34A3, SLC35C1, SLC37A4, SLC38A3, SLC3A1, SLC46A1, SLC4A1, SLC52A3, SLC5A1, SLC5A2, SLC6A19, SLC6A3, SLC7A11, SLC7A7, SLC7A9, SLC9A3, SLIT2, SLPI, SLX4, SMAD2, SMAD3, SMAD4, SMARCA2, SMARCA4, SMARCA5, SMARCAL1, SMARCB1, SMARCE1, SMC1A, SMO, SMPD1, SNAP25, SNCA, SOCS1, SOCS6, SOD1, SOD2, SOS1, SOX10, SOX11, SOX17, SOX2, SOX4, SOX9, SP1, SP110, SPAG1, SPAST, SPG11, SPG7, SPINK5, SPP1, SPR, SPTAN1, SQSTM1, SRC, SRD5A2, SREBF1, SRGAP1, SST, SSTR2, STAR, STAT1, STAT2, STAT3, STAT5B, STAT6, STIM1, STING1, STK11, STK4, STX11, STX1A, STXBP2, STXBP5, SUMF1, SYK, SYNM, SYP, TAC1, TACR1, TAFAZZIN, TAP1, TAP2, TAPBP, TARDBP, TAT, TBK1, TBP, TBX1, TBX18, TBX4, TCF3, TCF4, TCN2, TCTN2, TERT, TET2, TF, TFAP2A, TFRC, TGFB1, TGFB2, TGFBR1, TGFBR2, TH, THBD, TICAM1, TIMM8A, TIMP1, TINCR, TINF2, TIRAP, TK2, TKT, TLR1, TLR2, TLR3, TLR4, TLR5, TLR7, TLR8, TLR9, TMC8, TMEM216, TMEM231, TMEM237, TMEM67, TMPRSS2, TNF, TNFAIP3, TNFRSF11B, TNFRSF13B, TNFRSF13C, TNFRSF1A, TNFRSF6B, TNFRSF9, TNFSF10, TNFSF12, TNR, TNXB, TOP2A, TP53, TP63, TP73, TPI1, TPP1, TPT1, TRAF3, TRAF3IP2, TRAP1, TREM1, TREX1, TRIM32, TRIM8, TRPC6, TRPS1, TRPV1, TRPV4, TSC1, TSC2, TSHZ3, TTC21B, TTC7A, TTR, TUBB3, TUG1, TUSC2, TXN, TYK2, TYMP, TYMS, UBAC2, UBE3A, UMOD, UMPS, UNC13D, UNC93B1, UNG, UPK1A, UPK2, UPK3A, UROD, USB1, USP9X, UVRAG, VANGL1, VCAM1, VCP, VDR, VEGFA, VHL, VIM, VIPAS39, VNN1, VPS33A, VPS33B, VWF, WAS, WASHC5, WDR19, WFS1, WIPF1, WNT4, WNT9B, WRAP53, WRN, WT1, WWOX, XDH, XIAP, XPA, XPC, XRCC1, XRCC2, YIPF5, YWHAE, YY1, ZAP70, ZBTB24, ZDHHC2, ZEB2, ZFR, ZGLP1, ZIC3, ZMYM2, ZMYND10, ZNF341

Column: pcbi.1014665.s008.xlsx-TableS8-Unnamed_5; pcbi.1014665.s008.xlsx-TableS8-Unnamed_6; pcbi.1014665.s009.xlsx-TableS9-Unnamed_1; pcbi.1014665.s017.docx-0-gene_ids; pcbi.1014665.s017.docx-0-gene_names
Genes (55): ABCG2, ACVR2B, ADCY2, AK9, ANK2, ANKMY1, ARHGAP32, ARHGAP8, ARID1B, ARNT2, CARMIL1, CDH11, CFAP77, CHD6, CSMD3, DLGAP2, DNAH6, E2F7, ERBB4, FA2H, FRMD4A, ISG20L2, KCNMA1, KIF3C, LRRC74B, MAD2L1BP, MAGI2, MCRS1, MTHFD1, MYH14, NSUN2, NXPH1, PARD3B, PARD6G, PDGFRL, PIEZO2, PPARA, PSD3, RAD52, RBM25, RSU1, SCN7A, SLC22A11, SLIT1, SLIT3, SNTG1, SORCS2, ST6GALNAC3, THSD7A, TMEM132D, TNIK, TRDMT1, USP35, VCAN, XKR4

Column: pcbi.1014665.s015.xlsx-TableS15-TableS15_Literature-supported_renal_urinary_and_functional_phenotype_context_for_network-prioritized_candidate_targets
Genes (15): AKT1, ALB, CCL2, CTNNB1, EGFR, GAPDH, IFNG, IGF1, IL1B, IL6, INS, MMP9, TLR4, TNF, TP53
